Gene lists read by software from the paper's tables and supplementary files (Rummagene). Names were converted to human gene symbols, whatever the organism studied; row order is not kept.

Genes (26): AKAP17A ATM ATR CHEK1 CHEK2 HNRNPA0 HNRNPA1 HNRNPA2B1 HNRNPD HNRNPH3 HNRNPK HNRNPM HNRNPUL2 IMP3 LSM14A LSM2 RB1 SF3B1 SIRT1 SIRT2 SRSF1 SRSF2 SRSF3 SRSF6 SRSF7 TRA2B
Column: 12860_2017_147_MOESM2_ESM.docx-0-Unnamed_0
Caption: measured splicing factor expression by qRT-PCR in senescent cultures of human fibroblasts (NHDF) following **2**  Splicing factor expression and changes in alternative splicing following treatment with resveratrol analogues. (DOCX 19 kb)

Paper: PMC5645932
